Paper: PMC12860682
Source: Rummagene, which extracts columns of genes from supplementary tables. Genes are given as human symbols even where the study used another organism, and not in the table's order.

Column: mmc2.docx-0-Gene
Genes (7): MRC1 MAGEA11 CD86 MERTK AXL GAPDH IL10
